Paper: PMC7231152
Gene lists read by software from the paper's tables and supplementary files (Rummagene). Names were converted to human gene symbols, whatever the organism studied; row order is not kept.

Column: jcm-09-01220.nxml--PI3K-Akt_Signaling_Pathway
Caption: In these pathways, the target molecules of the miRs we examined are summarized in **Table 4**  Target genes, functional pathways and the miRs in nephrotic DN patientsTarget GenesFZD3HDAC2CCND1ATP6V0A2PPP2R5EAKT3CDK6FGFR1IL6STZFHX3SKIL
Genes (14): AKT3 CCND1 CDK6 EIF4E FGF1 FGFR1 KSR2 NF1 PDPK1 PPP2R5E PRKAA2 PRLR SMAD4 STK4

Column: jcm-09-01220.nxml--Human_Papillomavirus_Infection
Genes (14): AKT3 CBL CHMP1B DNM3 FGF1 FGFR1 MAP3K7 MKNK2 NEDD4L NF1 RPS6KA3 SNX1 STK4 TGFBR1

Column: jcm-09-01220.nxml--Unnamed_4
Genes (11): AKT3 ATP6V0A2 CCND1 CDK6 FGFR1 FZD3 HDAC2 IL6ST PPP2R5E SKIL ZFHX3
